Gene lists read by software from the paper's tables and supplementary files (Rummagene). Names were converted to human gene symbols, whatever the organism studied; row order is not kept.

Genes (21): AP2M1 DCAF7 ERBB4 FHDC1 GAPDH IL17RD INO80D KCNJ2 KRAS MYF5 MYOD1 MYOG OSMR PLAU PLXNC1 SLC10A6 SOS2 SRSF2 UBP1 WDR82 YWHAZ
Column: mmc2.xlsx-Sheet1-Table_S1_Primers_used_in_this_study

Paper: PMC13626940
